Paper: PMC12550834
Gene lists read by software from the paper's tables and supplementary files (Rummagene). Names were converted to human gene symbols, whatever the organism studied; row order is not kept.

Column: ja5c09369_si_002.xlsx-APY-Gene
Genes (52): UNC45A FGF20 ZNF318 SLC23A1 CAMTA1 ACTBL2 PSMC4 GPALPP1 UHRF1 RSPRY1 SNRNP200 MYOM3 LIAS HOXA6 FARP2 MAP4 TAF4B SPTBN2 STAB2 USHBP1 SCAND3 PRKCD VCL NDUFA6 DRC4 SCARF2 TTBK1 CSNK2A2 MARVELD3 CCDC9 FLNB CDRT15L2 DDIT4L LMNA CSTF2 CHST3 ELAVL3 HNRNPA3 COPS8 PPP1R37 PPIL6 SCMH1 PLCD1 EME2 DMRTA1 NEK3 PPIL4 ACVR1B SIRT1 PKD1 LRGUK MAST4

Column: ja5c09369_si_002.xlsx-MGH-isomers-Gene
Genes (45): TXK ZNF839 SMARCA1 LOXL2 ARHGAP17 TINF2 LEMD1 KCNAB1 PTPN13 TENT4A RBSN USHBP1 NRAP PPL RNF121 HTR3A C1orf87 ZNF600 TTLL5 MRPL49 SLC27A4 MYLK KDM7A TPST2 CAD GPR87 CENPS ZNF225 HTR7 PPP1R37 HTRA2 RPL26 GEMIN4 TENT5B DRC4 MYOM3 SEC22B FSTL4 DGKQ CCDC186 ZNF318 PDIA6 CCDC80 GNA15 KMT2E

Column: ja5c09369_si_002.xlsx-CEA_and_MGH-DH-Gene
Genes (44): NTRK1 SCN11A MRO HNRNPU IHO1 KIF9 HNRNPA0 FAM149A RIPOR1 ZNF225 CAD DYNC2H1 PLCH2 ASPA RBSN NDUFB5 ZNF90 STMN2 P2RX5 PDIA6 MARVELD3 TOP6BL BOLL NT5C1B PSMC4 ARHGEF33 MRPL43 SNRNP200 CLEC2L LIAS TNXB SCT ZNF638 SLC27A4 AK2 PRKCE GPR87 TRA2A ARID2 DGKQ MYO5B FN1 TENM1 CABP1

Column: ja5c09369_si_002.xlsx-THP-Gene
Genes (50): CCDC186 PLCH2 CRY1 KCNE1 STRIP2 RPL26 CCDC40 FGD1 TXK NCAPD2 SCARF2 RSF1 TCEAL2 MRPS31 PLCD1 FKBP10 MCM10 MATR3 NDUFA6 KIF9 TRA2A TENT5B PSMC4 ACTBL2 SCT EIF4G1 SMPDL3B EIF4A3 SIRT1 STIM1 NDUFB5 SREBF2 PADI3 GRHPR ITSN1 HNRNPU FBXO39 REM1 FSIP1 SMARCA1 SUN2 PSAPL1 RBM5 CCT4 MICAL2 MRPL43 DCDC2 IGFN1 DNAI1 NEK1

Column: ja5c09369_si_003.xlsx-Manual_Annotation_Phospho-Gene
Genes (15): MYLK MAST4 PRKCD ACVR1B NEK1 CSNK2A2 PRKCE TXK LRGUK PTPN13 TTBK1 NEK3 AK2 PPP1R37 DGKQ
